Paper: PMC12689755 (part 1 of 2)
Gene lists read by software from the paper's tables and supplementary files (Rummagene). Names were converted to human gene symbols, whatever the organism studied; row order is not kept.

Column: 10875_2025_1961_MOESM5_ESM.xlsx-TFs-ChIPBase
Genes (99): AR ARID1A ARID2 BCL11B BCL3 BCL6 BRD3 BRD7 BRD9 CBFA2T3 CBFB CBX3 CDK9 CEBPA CREBBP DPF2 EBF1 EGLN2 EGR1 EP300 ERG ESR1 ESR2 ETS1 ETV2 ETV6 FLI1 FOS FOSL1 FOSL2 FUS GABPA GATA2 GATA3 GTF2I HDAC1 HNF4A HSF1 IKZF1 IKZF3 INTS11 IRF1 IRF4 IRF8 JMJD1C JUND KAT7 KDM6A KMT2A KMT2B LDB1 LMO1 LMO2 LYL1 MAZ MBD3 MCM2 MECOM MED12 MEF2B MLLT3 MTA2 MTF2 MYB NCOR1 NCOR2 NR3C1 NRIP1 PBX1 PML POLR2A RAD21 REST RUNX1 RUNX1T1 RUNX3 SMAD3 SMARCA4 SMARCC1 SMC3 SPI1 SPIB SUPT5H TAL1 TBP TBX21 TBXT TCF12 TCF7L1 TEAD1 TEAD3 TEAD4 TLX1 TP63 WWTR1 YAP1 YY1AP1 ZMYM3 ZNF687

Column: 10875_2025_1961_MOESM5_ESM.xlsx-TFs-hTFtarget
Genes (77): AR ASCL1 ATF2 BATF BCL11A BCL3 BRD4 CBFB CEBPA CEBPB CREB1 CTCF DDX5 DUX4 E2F1 EBF1 EP300 ESR1 ESR2 ETS1 EWSR1 FLI1 FOS FOXA2 GATA3 HDAC1 HSF1 IRF1 IRF4 JUND KMT2A LMNB1 LMO2 MAFK MAX MED1 MEF2A MEIS1 MTA3 MYB MYH11 MYOD1 NANOG NFATC1 NFIC NOTCH1 OTX2 PAX5 PBX1 PBX3 PHF8 PML POLR2A POU2F2 PPARG RAD21 RARA RELA REST RUNX1 RUNX1T1 RUNX3 RXRG SMAD1 SP1 SPI1 SPIB STAT1 STAT3 TAF1 TAL1 TCF12 TCF3 TEAD4 TFAP4 WDR5 YY1

Column: 10875_2025_1961_MOESM5_ESM.xlsx-TFs-KnockTF
Genes (152): ANXA2 APTX AR ARID3A ASXL1 ATF3 ATM BACH1 BCL6 BMI1 BRCA1 BRD4 CBX2 CCAR1 CCAR2 CDC5L CEBPZ CHD1 CIC CITED2 CIZ1 CREB1 CREBBP DDX1 DDX17 DDX20 DPF2 DROSHA E2F1 E2F2 E2F4 E2F6 EHF ELF3 ERF ETV5 EWSR1 EZH2 FIP1L1 FOSL1 FOXA2 FOXK2 FOXM1 FOXO1 FOXP1 FOXP3 FOXQ1 GABPA GATA2 GATA6 GLI1 GTF2B HDGF HIC1 HINFP HMGN3 HNRNPUL1 HOXC6 ID1 IKZF2 ILF2 ILF3 INO80 IRF4 IRX1 JARID2 KDM5A KLF2 KLF5 LDB1 LIN28A LMNB1 LMNB2 MAF MAP3K7 MAZ MEF2D MITF MXI1 MYB MYC NFE2L1 NFE2L2 NFKB2 NFKBIA NONO NPM1 NR2F2 OGT PARP1 PAX3 PHF14 POLR2G POLR3A POSTN POU2AF1 PPARG PRDM1 PRPF6 PTBP1 PTEN PTPN14 RBFOX2 RBM15 RBM17 RBM39 RELA RELB RUNX1 SAFB2 SATB2 SMAD2 SMAD4 SMARCA1 SMARCA2 SMARCA4 SMG5 SMG7 SNAI2 SNW1 SOX17 SOX4 SRSF4 STAT3 STAT5A STAT5B STAT6 SUB1 SUMO1 TAL1 TCP1 TEAD2 TET1 TFAP4 TLE2 TLE4 TP63 TRIM8 TWIST1 TXNIP UBE2L3 USP7 VEZF1 YBX1 YBX3 ZFX ZIC2 ZKSCAN3 ZMIZ1 ZNF148 ZNF165 ZNF746

Column: 10875_2025_1961_MOESM5_ESM.xlsx-TFs-5_common_elements_in_ChIPBase_hTFtarget_and_KnockTF
Genes (5): AR IRF4 MYB RUNX1 TAL1

Column: 10875_2025_1961_MOESM5_ESM.xlsx-TFs-28_common_elements_in_ChIPBase_and_hTFtarget
Genes (28): BCL3 CBFB CEBPA EBF1 EP300 ESR1 ESR2 ETS1 FLI1 FOS GATA3 HDAC1 HSF1 IRF1 JUND KMT2A LMO2 PBX1 PML POLR2A RAD21 REST RUNX1T1 RUNX3 SPI1 SPIB TCF12 TEAD4

Column: 10875_2025_1961_MOESM5_ESM.xlsx-TFs-10_common_elements_in_hTFtarget_and_KnockTF
Genes (10): BRD4 CREB1 E2F1 EWSR1 FOXA2 LMNB1 PPARG RELA STAT3 TFAP4

Column: 10875_2025_1961_MOESM5_ESM.xlsx-TFs-10_common_elements_in_ChIPBase_and_KnockTF
Genes (10): BCL6 CREBBP DPF2 FOSL1 GABPA GATA2 LDB1 MAZ SMARCA4 TP63

Column: 10875_2025_1961_MOESM6_ESM.xlsx-Genes_of_the_NOD-like_pathway-Classical_mo
Genes (13): CTSB GABARAP GABARAPL1 MAPK14 NAIP NLRP12 NLRP3 P2RX7 PLCB1 PLCB2 PRKCD TLR4 TXNIP

Column: 10875_2025_1961_MOESM6_ESM.xlsx-Genes_of_the_NOD-like_pathway-Non-classical_mo
Genes (16): BCL2 BIRC3 CARD16 CASP1 CCL5 GBP1 GBP2 GBP4 GBP5 IFNAR2 JAK1 MYD88 OAS1 PKN1 PYCARD XIAP

Column: 10875_2025_1961_MOESM6_ESM.xlsx-Genes_of_the_NOD-like_pathway-Macrophage
Genes (18): GBP1 GBP2 GBP4 IFI16 IRF7 IRF9 MEFV NAIP NAMPT NLRP3 OAS1 OAS2 OAS3 P2RX7 PRKCD STAT1 STAT2 TLR4

Column: 10875_2025_1961_MOESM6_ESM.xlsx-Genes_of_the_NOD-like_pathway-Inflammatory_ma
Genes (9): CXCL8 GABARAP GABARAPL1 IL1B JUN NAMPT NFKBIA NLRP3 TNFAIP3

Column: 10875_2025_1961_MOESM6_ESM.xlsx-Genes_of_the_NOD-like_pathway-1_common_element_in_Classical_mo_Macrophage_and_Inflammatory_ma
Genes (8): GABARAP GABARAPL1 NAIP NAMPT NLRP3 P2RX7 PRKCD TLR4

Column: 10875_2025_1961_MOESM7_ESM.xlsx-单核巨噬细胞全部-gene; 10875_2025_1961_MOESM7_ESM.xlsx-单核巨噬细胞全部-gene_1
Genes (1307): AAK1 ABI3 ABLIM1 ABRACL ACAA1 ACAA2 ACADVL ACAP2 ACER3 ACO2 ACOT9 ACSL1 ACTN1 ADA ADA2 ADAM15 ADAP2 ADAR ADGRE1 ADGRE2 ADGRE5 ADISSP ADK ADPGK AGFG1 AGO1 AGO3 AGPAT3 AGTPBP1 AGTRAP AHNAK AHR AIF1 ALDH16A1 ALDH1A1 ALDH2 AMPD2 ANKLE2 ANKRD28 ANPEP ANXA4 AOAH AP1M1 AP1S2 AP2A1 AP5B1 APH1B APLP2 APMAP APOBEC3A APOBEC3C APOBEC3G APOBR APOL6 AQP9 ARAP1 ARAP2 ARB2A ARHGAP1 ARHGAP15 ARHGAP25 ARHGAP26 ARHGAP27 ARID5A ARID5B ARL4A ARL4C ARL5B ARL6IP5 ARPC1A ARPC2 ARPC3 ARPC5L ARRB1 ASAH1 ASGR1 ASGR2 ATAD1 ATF3 ATF7IP2 ATG3 ATM ATOSB ATP13A3 ATP1A1 ATP1B3 ATP6AP2 ATP6V0A1 ATP6V1A ATP6V1B2 ATXN1 ATXN2L AZI2 BACH1 BATF3 BAX BAZ2B BCAP29 BCKDK BCL11B BCL2 BCL2A1 BCL6 BHLHE40 BID BIN1 BIN2 BIRC3 BLOC1S1 BLOC1S4 BLVRA BLVRB BNIP3L BRD1 BST1 BST2 BTAF1 BTG2 BTK BTN3A2 BTN3A3 C11orf21 C12orf57 C19orf38 C1QA C1orf56 C3AR1 C5AR1 C5AR2 C9orf72 C9orf78 CACUL1 CALHM2 CALHM6 CALM1 CALM2 CAMK1 CAMK1D CAMK4 CAMKK2 CAP1 CAPZB CARD16 CARD19 CASP1 CASP3 CASP8AP2 CBL CBR1 CCDC12 CCDC66 CCDC88A CCDC88B CCDC88C CCDC90B CCDC91 CCL3 CCL4 CCL5 CCM2 CCND2 CCNG2 CCPG1 CCR1 CCR2 CCSAP CCSER2 CCT3 CCT5 CD14 CD163 CD1D CD2 CD226 CD247 CD27 CD300A CD300E CD300LF CD302 CD36 CD3D CD3E CD3G CD4 CD46 CD47 CD48 CD52 CD6 CD68 CD69 CD7 CD79B CD81 CD83 CD84 CD8A CD8B CD93 CD96 CDA CDC25B CDC42EP3 CDC42SE2 CDH23 CDK2AP2 CDK6 CDKN1C CDKN2D CEBPA CEBPB CEBPD CEMIP2 CEP78 CERK CES1 CFAP97 CFD CHCHD10 CHMP1B CHORDC1 CHST15 CHST2 CIMAP1B CIRBP CKAP4 CKB CKS1B CLDND1 CLEC12A CLEC2B CLEC2D CLEC4A CLEC4E CLIP4 CLMN CMC1 CMPK2 CMTM6 CNIH4 CNOT6L CNPPD1 CNST COIL COMT COQ10B CORO1B COTL1 COX20 COX7B COXFA4 CPD CPEB4 CPSF2 CREB1 CREB5 CREG1 CRISPLD2 CRTAP CSF1R CSF2RB CSF3R CSK CSRNP1 CST7 CSTA CSTB CTBP2 CTBS CTNNBL1 CTSB CTSC CTSD CTSH CTSL CTSS CTSW CUL1 CUX1 CWC25 CWF19L2 CX3CR1 CXCL16 CXCL8 CXCR4 CXXC5 CYFIP2 CYP1B1 CYRIA CYTIP DAPK1 DCP2 DDAH2 DDX24 DDX3Y DDX60L DEDD2 DEF8 DENND1A DGKA DGLUCY DIAPH1 DIAPH2 DICER1 DMXL2 DNAJB1 DNAJC19 DNASE1L1 DNASE2 DNPH1 DOCK10 DOCK5 DOK2 DOK3 DPYD DRAP1 DRC8 DSTN DTD1 DTX3L DUSP1 DUSP2 DUSP5 DUSP6 DYNC1LI1 DYNC1LI2 DYRK2 EAF1 EAF2 EBP EDEM3 EGR1 EHBP1L1 EHD1 EHD4 EIF2AK2 EIF4G1 EMB EMC7 EMD EMILIN2 EML4 EMP3 ENTPD1 ENY2 EPB41L3 EPSTI1 ERGIC1 ERGIC2 ERICH1 ESCO1 ESRRA ESYT1 ETS1 ETS2 EVI2B EVI5 EVL EXOC3 EZR F13A1 FAM107B FAM110A FAM117B FAM133B FAM162A FAM32A FAM89B FAM91A1 FAR1 FBP1 FBXL5 FCAR FCER1G FCGR1A FCGR2A FCGR3A FCMR FCN1 FGD2 FGD4 FGFBP2 FGL2 FKBP5 FNDC3B FNIP2 FOS FOSB FOSL2 FOXO1 FOXO3 FOXP1 FPR1 FTH1 FTL FURIN GABARAP GABARAPL1 GABPB2 GALNT10 GAPDH GAS7 GASK1B GBP1 GBP2 GBP4 GBP5 GCA GCC2 GCH1 GIMAP4 GIMAP7 GIMAP8 GK5 GLT1D1 GLUL GM2A GNAQ GNB4 GNG2 GNG5 GNLY GPATCH2L GPBAR1 GPCPD1 GPR155 GPR65 GPRIN3 GPS2 GPX1 GRK3 GRK6 GSN GYPC GZMA GZMH GZMM H1-3 H1-4 H2AC20 H2AZ1 H4C3 HAGH HAX1 HBEGF HCK HDAC1 HDLBP HERC5 HES4 HGS HIF1A HIGD2A HK1 HK3 HLA-DPA1 HLA-E HMGXB4 HMOX1 HMOX2 HNMT HOPX HPSE HRH2 HSBP1 HSPA1A HSPA5 HSPA8 HSPB1 HSPH1 HTT HYCC1 ICAM1 ICAM2 ID1 IDH2 IER2 IER3 IER5 IFI16 IFI30 IFI35 IFI44 IFI44L IFI6 IFIH1 IFIT2 IFIT3 IFITM2 IFITM3 IFNAR2 IFNGR2 IGF2R IKZF1 IKZF3 IL13RA1 IL17RA IL1B IL1RN IL2RG IL32 IL7R ING2 ING4 INPPL1 INSIG1 IRAG2 IRAK3 IREB2 IRF1 IRF2 IRF7 IRF9 IRS2 ISG15 ISG20 ITGA4 ITGAL ITGAM ITGAX ITGB1 ITK ITM2A ITPK1 ITPKB IVD IVNS1ABP JADE1 JADE2 JAK1 JAK2 JDP2 JPT1 JUN JUND KCTD12 KDM1B KDM6B KDM7A KIAA0319L KIAA0586 KIF13A KIF2A KLF10 KLF11 KLF12 KLF2 KLF3 KLF4 KLF6 KLHL24 KLRB1 KLRD1 KNOP1 KRAS KRR1 L3MBTL3 LACTB LAIR1 LAMP2 LAP3 LAT LAT2 LBH LBR LCK LCP2 LDHB LEF1 LENG1 LEPROTL1 LFNG LGALS2 LGALS3 LGALS8 LGALS9 LILRA1 LILRA5 LILRB1 LILRB2 LILRB3 LIMD1 LIPA LMO2 LNPEP LPAR6 LPCAT2 LRP1 LRRC25 LRRK2 LSM6 LST1 LTB LTB4R LUC7L3 LY6E LYAR LYL1 LYN LYPD2 LYSMD2 LYST LYZ M6PR MACF1 MAD1L1 MAFB MAGED2 MAL MAN2C1 MAP3K1 MAP3K3 MAP4 MAP4K2 MAP4K4 MAP7D1 MAPK14 MAPKAPK3 MARCHF1 MARCKS MARCKSL1 MARK3 MAST3 MBD2 MCL1 MCOLN1 MCRIP2 MCTP1 MDM2 MECP2 MED10 MED11 MEFV MEGF9 METRNL METTL9 MFSD12 MGAT4A MGST1 MICAL1 MICAL2 MID1IP1 MIEN1 MIS18BP1 MKLN1 MLKL MLLT6 MMP24OS MNDA MOB2 MPC1 MPHOSPH8 MPP1 MPP7 MRPL13 MRPL18 MRPL27 MRPS26 MRPS31 MRPS35 MS4A4A MS4A6A MS4A7 MSN MSRB1 MT-ATP8 MT-ND1 MT-ND2 MT-ND3 MT-ND6 MT2A MTHFD2 MTMR3 MTPN MTSS1 MX1 MX2 MXD1 MYADM MYBL1 MYD88 MYH9 MYL12B MYL6 MYO1G MYO5A MYO9B MYOF MZT1 MZT2A NAAA NACC2 NADK NAGK NAIP NAMPT NAP1L1 NAP1L4 NAPA NARS1 NBPF14 NBPF19 NCF1 NCF2 NCK2 NCOR2 NDUFA13 NDUFA5 NDUFA6 NDUFAF3 NECAP2 NEDD9 NELFCD NEU1 NEURL1 NFAM1 NFAT5 NFE2 NFE2L1 NFIL3 NFKB2 NFKBIA NFKBIZ NHSL2 NICOL1 NIN NINJ1 NKG7 NKIRAS2 NKTR NLRP12 NLRP3 NMI NOC2L NOL7 NOSIP NOTCH2 NPAT NPC2 NR4A1 NRGN NRIP1 NSMCE3 NT5C NT5C2 NT5C3A NTAN1 NUB1 NUCB2 NUDT16 NUP214 NUP62 OAS1 OAS2 OAS3 OAZ2 OCIAD2 ODF2L OGDH OGFRL1 OPTN OSCAR OXNAD1 OXSR1 P2RX1 P2RX4 P2RX7 P2RY13 PABPC4 PADI4 PAFAH1B2 PAG1 PARP1 PARP12 PARP14 PARP8 PARP9 PAXBP1 PBDC1 PBXIP1 PCGF5 PCNX1 PCSK7 PDCD5 PDCL3 PDE3B PDK4 PDLIM5 PDP1 PECAM1 PELI1 PEPD PER1 PFDN1 PFKL PFN1 PGD PGK1 PHACTR1 PHAX PHC2 PHF19 PHF20L1 PHKB PHTF2 PIAS1 PIEZO1 PIK3AP1 PIK3CG PIK3IP1 PIK3R1 PILRA PIP4K2A PITPNC1 PITPNM1 PKM PKN1 PLAAT4 PLAC8 PLAGL2 PLAUR PLBD1 PLCB1 PLCB2 PLCG2 PLD3 PLEC PLEKHA1 PLEKHO1 PLEKHO2 PLIN2 PLIN3 PLK3 PLSCR1 PLXDC2 PLXNB2 PLXNC1 PLXND1 PMAIP1 PML PMVK PNP PNPLA6 POLD4 POLK POLR2C POLR2J3 POLR2L POLR3GL POMP POU2F2 PPCDC PPDPF PPFIA1 PPIF PPM1F PPM1L PPM1N PPP1CA PPP1R15B PPP2R5C PRDX1 PRDX2 PRDX4 PRELID1 PRF1 PRKACB PRKAG2 PRKCD PRKCH PRMT2 PRMT2IP PSAP PSIP1 PSMA4 PSMB8 PSMB9 PSMC2 PSMC4 PSME2 PSTPIP2 PTAFR PTAR1 PTGER4 PTGES3 PTP4A2 PTP4A3 PTPN1 PTPN18 PTPN4 PTPN6 PTPRC PTPRJ PURA PYCARD PYGL PYHIN1 QPCT QSOX1 RAB10 RAB11FIP1 RAB11FIP4 RAB27A RAB29 RAB37 RAB3D RAB8A RABEP1 RABGAP1L RAC2 RAF1 RALB RAP1B RAP1GAP2 RAP2C RAPGEF1 RARA RASA3 RASAL3 RASGEF1B RASGRP1 RASGRP2 RASSF5 RBBP7 RBBP8 RBM25 RBM28 RBM38 RBM47 RBM5 RBP7 RBX1 RCAN3 RCBTB2 RCN2 RELT REPS1 RETN REXO2 RFK RFLNB RFTN1 RGS19 RGS2 RHOB RHOC RHOF RHOG RHOH RIGI RILPL2 RIPOR2 RLIM RNASE2 RNASET2 RNF126 RNF141 RNF144B RNF19A RNF19B RNF213 RNF24 RNH1 RNPEP ROCK1 RORA RPA3 RPS19 RPS27 RPS27L RPSA RRAS RREB1 RRP12 RRP1B RRP7A RSRC1 RUNX3 RYBP S100A11 S100A12 S100A8 S100A9 S1PR4 SAMD3 SAMD9 SAMD9L SAMSN1 SAP30 SARAF SAT1 SAXO6 SCARB2 SCIMP SCLT1 SCO2 SCPEP1 SCRN1 SEC11C SEC14L1 SECTM1 SELENOW SELPLG SEMA4A SEPTIN1 SEPTIN6 SEPTIN7 SEPTIN9 SERPINA1 SERTAD2 SERTAD3 SESN3 SFMBT2 SGK1 SGK3 SH2B3 SH2D3C SH3BP1 SH3BP2 SHFL SHISA5 SHPRH SHTN1 SIDT2 SIGLEC1 SIGLEC10 SIPA1L1 SIRPA SIRPB1 SKA2 SKAP1 SKAP2 SLA SLC11A1 SLC12A6 SLC16A7 SLC1A5 SLC24A4 SLC25A37 SLC2A3 SLC2A4RG SLC2A6 SLC31A1 SLC31A2 SLC38A1 SLC43A2 SLC44A1 SLC44A2 SLC71A2 SLC8A1 SLC9A9 SLFN5 SLIRP SMARCD1 SMARCD3 SMCHD1 SNAP29 SNAPC3 SNN SNRK SNRNP70 SNRPB SNRPC SNRPN SNX13 SNX18 SNX29 SNX5 SNX9 SOAT1 SOCS3 SOD1 SOD2 SP110 SP140L SPAG9 SPECC1 SPG11 SPI1 SPN SPNS1 SPOCK2 SPRED1 SPTBN1 SPTLC2 SQOR SRBD1 SRGAP2 SRI SRSF7 SSBP4 SSNA1 ST3GAL5 ST6GAL1 STAB1 STAT1 STAT2 STIM2 STIP1 STK10 STK17A STK40 STX11 STXBP2 SULT1A1 SUN2 SVIL SVIP SWAP70 SYK SYNE1 SYNE2 SYNGR2 SYNRG SYTL1 TACC3 TADA3 TAF10 TAGAP TAGLN TALDO1 TAOK1 TAOK3 TAP1 TBC1D1 TBC1D10C TBC1D22A TBC1D9 TBCB TBCC TBCD TBXAS1 TC2N TCF7 TCF7L2 TCIRG1 TCOF1 TENT5A TERF1 TES TESC TET3 TFDP2 TFEC TFRC TGFBI THBS1 THEMIS2 THYN1 TIMP1 TIMP2 TKT TLE3 TLE4 TLE5 TLR2 TLR4 TM2D1 TM9SF4 TMA16 TMBIM4 TMC6 TMC8 TMEM106B TMEM107 TMEM120B TMEM123 TMEM127 TMEM134 TMEM141 TMEM154 TMEM170B TMEM176A TMEM176B TMEM205 TMEM91 TMEM9B TMOD3 TMPO TNFAIP3 TNFRSF14 TNFRSF1A TNFRSF1B TNFSF10 TNFSF13B TNIP2 TNRC6C TOM1 TPD52L2 TPM3 TPM4 TPMT TPPP3 TPR TRADD TRAF3IP3 TRANK1 TRAPPC10 TRAPPC4 TREM1 TRIB1 TRIM14 TRIM22 TRIM25 TRMT1 TRPC4AP TRPS1 TSEN34 TSPAN14 TSPAN32 TSPYL2 TSR2 TSTD1 TTC7A TTF1 TTYH3 TUBA1B TUBB TUT4 TUT7 TXK TXNIP TYMP TZMP1 U2AF1 UBAC1 UBALD2 UBASH3B UBE2D1 UBE2J1 UBE2L6 UBE2W UBLCP1 UBR4 UBXN11 UCHL3 UHMK1 ULK2 UNC119 UNC93B1 URI1 USP25 USP4 UTRN VAMP5 VASP VAV1 VCAN VCP VIM VMA22 VMP1 VNN2 VPS29 VPS35 VPS53 WARS1 WASF2 WASHC3 WASHC4 WDFY2 WDFY3 WDR1 WDR11 WDR74 WSB1 XAF1 XIAP YBX1 YBX3 YIF1A YIPF4 YPEL2 YWHAH ZAP70 ZBED11 ZBTB20 ZBTB38 ZBTB4 ZBTB7A ZC3H18 ZCCHC2 ZDHHC1 ZDHHC18 ZDHHC20 ZDHHC7 ZFAND5 ZFP36 ZFP36L1 ZFYVE16 ZMYM2 ZNF207 ZNF217 ZNF267 ZNF385A ZNF394 ZNF467 ZNF518A ZNF593 ZNF622 ZNF703 ZNF706 ZNF830 ZNFX1 ZNHIT3 ZSWIM6

Column: 10875_2025_1961_MOESM7_ESM.xlsx-单核巨噬细胞全部-IL1B
Genes (1306): AAK1 ABI3 ABLIM1 ABRACL ACAA1 ACAA2 ACADVL ACAP2 ACER3 ACO2 ACOT9 ACSL1 ACTN1 ADA ADA2 ADAM15 ADAP2 ADAR ADGRE1 ADGRE2 ADGRE5 ADISSP ADK ADPGK AGFG1 AGO1 AGO3 AGPAT3 AGTPBP1 AGTRAP AHNAK AHR AIF1 ALDH16A1 ALDH1A1 ALDH2 AMPD2 ANKLE2 ANKRD28 ANPEP ANXA4 AOAH AP1M1 AP1S2 AP2A1 AP5B1 APH1B APLP2 APMAP APOBEC3A APOBEC3C APOBEC3G APOBR APOL6 AQP9 ARAP1 ARAP2 ARB2A ARHGAP1 ARHGAP15 ARHGAP25 ARHGAP26 ARHGAP27 ARID5A ARID5B ARL4A ARL4C ARL5B ARL6IP5 ARPC1A ARPC2 ARPC3 ARPC5L ARRB1 ASAH1 ASGR1 ASGR2 ATAD1 ATF3 ATF7IP2 ATG3 ATM ATOSB ATP13A3 ATP1A1 ATP1B3 ATP6AP2 ATP6V0A1 ATP6V1A ATP6V1B2 ATXN1 ATXN2L AZI2 BACH1 BATF3 BAX BAZ2B BCAP29 BCKDK BCL11B BCL2 BCL2A1 BCL6 BHLHE40 BID BIN1 BIN2 BIRC3 BLOC1S1 BLOC1S4 BLVRA BLVRB BNIP3L BRD1 BST1 BST2 BTAF1 BTG2 BTK BTN3A2 BTN3A3 C11orf21 C12orf57 C19orf38 C1QA C1orf56 C3AR1 C5AR1 C5AR2 C9orf72 C9orf78 CACUL1 CALHM2 CALHM6 CALM1 CALM2 CAMK1 CAMK1D CAMK4 CAMKK2 CAP1 CAPZB CARD16 CARD19 CASP1 CASP3 CASP8AP2 CBL CBR1 CCDC12 CCDC66 CCDC88A CCDC88B CCDC88C CCDC90B CCDC91 CCL3 CCL4 CCL5 CCM2 CCND2 CCNG2 CCPG1 CCR1 CCR2 CCSAP CCSER2 CCT3 CCT5 CD14 CD163 CD1D CD2 CD226 CD247 CD27 CD300A CD300E CD300LF CD302 CD36 CD3D CD3E CD3G CD4 CD46 CD47 CD48 CD52 CD6 CD68 CD69 CD7 CD79B CD81 CD83 CD84 CD8A CD8B CD93 CD96 CDA CDC25B CDC42EP3 CDC42SE2 CDH23 CDK2AP2 CDK6 CDKN1C CDKN2D CEBPA CEBPB CEBPD CEMIP2 CEP78 CERK CES1 CFAP97 CFD CHCHD10 CHMP1B CHORDC1 CHST15 CHST2 CIMAP1B CIRBP CKAP4 CKB CKS1B CLDND1 CLEC12A CLEC2B CLEC2D CLEC4A CLEC4E CLIP4 CLMN CMC1 CMPK2 CMTM6 CNIH4 CNOT6L CNPPD1 CNST COIL COMT COQ10B CORO1B COTL1 COX20 COX7B COXFA4 CPD CPEB4 CPSF2 CREB1 CREB5 CREG1 CRISPLD2 CRTAP CSF1R CSF2RB CSF3R CSK CSRNP1 CST7 CSTA CSTB CTBP2 CTBS CTNNBL1 CTSB CTSC CTSD CTSH CTSL CTSS CTSW CUL1 CUX1 CWC25 CWF19L2 CX3CR1 CXCL16 CXCL8 CXCR4 CXXC5 CYFIP2 CYP1B1 CYRIA CYTIP DAPK1 DCP2 DDAH2 DDX24 DDX3Y DDX60L DEDD2 DEF8 DENND1A DGKA DGLUCY DIAPH1 DIAPH2 DICER1 DMXL2 DNAJB1 DNAJC19 DNASE1L1 DNASE2 DNPH1 DOCK10 DOCK5 DOK2 DOK3 DPYD DRAP1 DRC8 DSTN DTD1 DTX3L DUSP1 DUSP2 DUSP5 DUSP6 DYNC1LI1 DYNC1LI2 DYRK2 EAF1 EAF2 EBP EDEM3 EGR1 EHBP1L1 EHD1 EHD4 EIF2AK2 EIF4G1 EMB EMC7 EMD EMILIN2 EML4 EMP3 ENTPD1 ENY2 EPB41L3 EPSTI1 ERGIC1 ERGIC2 ERICH1 ESCO1 ESRRA ESYT1 ETS1 ETS2 EVI2B EVI5 EVL EXOC3 EZR F13A1 FAM107B FAM110A FAM117B FAM133B FAM162A FAM32A FAM89B FAM91A1 FAR1 FBP1 FBXL5 FCAR FCER1G FCGR1A FCGR2A FCGR3A FCMR FCN1 FGD2 FGD4 FGFBP2 FGL2 FKBP5 FNDC3B FNIP2 FOS FOSB FOSL2 FOXO1 FOXO3 FOXP1 FPR1 FTH1 FTL FURIN GABARAP GABARAPL1 GABPB2 GALNT10 GAPDH GAS7 GASK1B GBP1 GBP2 GBP4 GBP5 GCA GCC2 GCH1 GIMAP4 GIMAP7 GIMAP8 GK5 GLT1D1 GLUL GM2A GNAQ GNB4 GNG2 GNG5 GNLY GPATCH2L GPBAR1 GPCPD1 GPR155 GPR65 GPRIN3 GPS2 GPX1 GRK3 GRK6 GSN GYPC GZMA GZMH GZMM H1-3 H1-4 H2AC20 H2AZ1 H4C3 HAGH HAX1 HBEGF HCK HDAC1 HDLBP HERC5 HES4 HGS HIF1A HIGD2A HK1 HK3 HLA-DPA1 HLA-E HMGXB4 HMOX1 HMOX2 HNMT HOPX HPSE HRH2 HSBP1 HSPA1A HSPA5 HSPA8 HSPB1 HSPH1 HTT HYCC1 ICAM1 ICAM2 ID1 IDH2 IER2 IER3 IER5 IFI16 IFI30 IFI35 IFI44 IFI44L IFI6 IFIH1 IFIT2 IFIT3 IFITM2 IFITM3 IFNAR2 IFNGR2 IGF2R IKZF1 IKZF3 IL13RA1 IL17RA IL1RN IL2RG IL32 IL7R ING2 ING4 INPPL1 INSIG1 IRAG2 IRAK3 IREB2 IRF1 IRF2 IRF7 IRF9 IRS2 ISG15 ISG20 ITGA4 ITGAL ITGAM ITGAX ITGB1 ITK ITM2A ITPK1 ITPKB IVD IVNS1ABP JADE1 JADE2 JAK1 JAK2 JDP2 JPT1 JUN JUND KCTD12 KDM1B KDM6B KDM7A KIAA0319L KIAA0586 KIF13A KIF2A KLF10 KLF11 KLF12 KLF2 KLF3 KLF4 KLF6 KLHL24 KLRB1 KLRD1 KNOP1 KRAS KRR1 L3MBTL3 LACTB LAIR1 LAMP2 LAP3 LAT LAT2 LBH LBR LCK LCP2 LDHB LEF1 LENG1 LEPROTL1 LFNG LGALS2 LGALS3 LGALS8 LGALS9 LILRA1 LILRA5 LILRB1 LILRB2 LILRB3 LIMD1 LIPA LMO2 LNPEP LPAR6 LPCAT2 LRP1 LRRC25 LRRK2 LSM6 LST1 LTB LTB4R LUC7L3 LY6E LYAR LYL1 LYN LYPD2 LYSMD2 LYST LYZ M6PR MACF1 MAD1L1 MAFB MAGED2 MAL MAN2C1 MAP3K1 MAP3K3 MAP4 MAP4K2 MAP4K4 MAP7D1 MAPK14 MAPKAPK3 MARCHF1 MARCKS MARCKSL1 MARK3 MAST3 MBD2 MCL1 MCOLN1 MCRIP2 MCTP1 MDM2 MECP2 MED10 MED11 MEFV MEGF9 METRNL METTL9 MFSD12 MGAT4A MGST1 MICAL1 MICAL2 MID1IP1 MIEN1 MIS18BP1 MKLN1 MLKL MLLT6 MMP24OS MNDA MOB2 MPC1 MPHOSPH8 MPP1 MPP7 MRPL13 MRPL18 MRPL27 MRPS26 MRPS31 MRPS35 MS4A4A MS4A6A MS4A7 MSN MSRB1 MT-ATP8 MT-ND1 MT-ND2 MT-ND3 MT-ND6 MT2A MTHFD2 MTMR3 MTPN MTSS1 MX1 MX2 MXD1 MYADM MYBL1 MYD88 MYH9 MYL12B MYL6 MYO1G MYO5A MYO9B MYOF MZT1 MZT2A NAAA NACC2 NADK NAGK NAIP NAMPT NAP1L1 NAP1L4 NAPA NARS1 NBPF14 NBPF19 NCF1 NCF2 NCK2 NCOR2 NDUFA13 NDUFA5 NDUFA6 NDUFAF3 NECAP2 NEDD9 NELFCD NEU1 NEURL1 NFAM1 NFAT5 NFE2 NFE2L1 NFIL3 NFKB2 NFKBIA NFKBIZ NHSL2 NICOL1 NIN NINJ1 NKG7 NKIRAS2 NKTR NLRP12 NLRP3 NMI NOC2L NOL7 NOSIP NOTCH2 NPAT NPC2 NR4A1 NRGN NRIP1 NSMCE3 NT5C NT5C2 NT5C3A NTAN1 NUB1 NUCB2 NUDT16 NUP214 NUP62 OAS1 OAS2 OAS3 OAZ2 OCIAD2 ODF2L OGDH OGFRL1 OPTN OSCAR OXNAD1 OXSR1 P2RX1 P2RX4 P2RX7 P2RY13 PABPC4 PADI4 PAFAH1B2 PAG1 PARP1 PARP12 PARP14 PARP8 PARP9 PAXBP1 PBDC1 PBXIP1 PCGF5 PCNX1 PCSK7 PDCD5 PDCL3 PDE3B PDK4 PDLIM5 PDP1 PECAM1 PELI1 PEPD PER1 PFDN1 PFKL PFN1 PGD PGK1 PHACTR1 PHAX PHC2 PHF19 PHF20L1 PHKB PHTF2 PIAS1 PIEZO1 PIK3AP1 PIK3CG PIK3IP1 PIK3R1 PILRA PIP4K2A PITPNC1 PITPNM1 PKM PKN1 PLAAT4 PLAC8 PLAGL2 PLAUR PLBD1 PLCB1 PLCB2 PLCG2 PLD3 PLEC PLEKHA1 PLEKHO1 PLEKHO2 PLIN2 PLIN3 PLK3 PLSCR1 PLXDC2 PLXNB2 PLXNC1 PLXND1 PMAIP1 PML PMVK PNP PNPLA6 POLD4 POLK POLR2C POLR2J3 POLR2L POLR3GL POMP POU2F2 PPCDC PPDPF PPFIA1 PPIF PPM1F PPM1L PPM1N PPP1CA PPP1R15B PPP2R5C PRDX1 PRDX2 PRDX4 PRELID1 PRF1 PRKACB PRKAG2 PRKCD PRKCH PRMT2 PRMT2IP PSAP PSIP1 PSMA4 PSMB8 PSMB9 PSMC2 PSMC4 PSME2 PSTPIP2 PTAFR PTAR1 PTGER4 PTGES3 PTP4A2 PTP4A3 PTPN1 PTPN18 PTPN4 PTPN6 PTPRC PTPRJ PURA PYCARD PYGL PYHIN1 QPCT QSOX1 RAB10 RAB11FIP1 RAB11FIP4 RAB27A RAB29 RAB37 RAB3D RAB8A RABEP1 RABGAP1L RAC2 RAF1 RALB RAP1B RAP1GAP2 RAP2C RAPGEF1 RARA RASA3 RASAL3 RASGEF1B RASGRP1 RASGRP2 RASSF5 RBBP7 RBBP8 RBM25 RBM28 RBM38 RBM47 RBM5 RBP7 RBX1 RCAN3 RCBTB2 RCN2 RELT REPS1 RETN REXO2 RFK RFLNB RFTN1 RGS19 RGS2 RHOB RHOC RHOF RHOG RHOH RIGI RILPL2 RIPOR2 RLIM RNASE2 RNASET2 RNF126 RNF141 RNF144B RNF19A RNF19B RNF213 RNF24 RNH1 RNPEP ROCK1 RORA RPA3 RPS19 RPS27 RPS27L RPSA RRAS RREB1 RRP12 RRP1B RRP7A RSRC1 RUNX3 RYBP S100A11 S100A12 S100A8 S100A9 S1PR4 SAMD3 SAMD9 SAMD9L SAMSN1 SAP30 SARAF SAT1 SAXO6 SCARB2 SCIMP SCLT1 SCO2 SCPEP1 SCRN1 SEC11C SEC14L1 SECTM1 SELENOW SELPLG SEMA4A SEPTIN1 SEPTIN6 SEPTIN7 SEPTIN9 SERPINA1 SERTAD2 SERTAD3 SESN3 SFMBT2 SGK1 SGK3 SH2B3 SH2D3C SH3BP1 SH3BP2 SHFL SHISA5 SHPRH SHTN1 SIDT2 SIGLEC1 SIGLEC10 SIPA1L1 SIRPA SIRPB1 SKA2 SKAP1 SKAP2 SLA SLC11A1 SLC12A6 SLC16A7 SLC1A5 SLC24A4 SLC25A37 SLC2A3 SLC2A4RG SLC2A6 SLC31A1 SLC31A2 SLC38A1 SLC43A2 SLC44A1 SLC44A2 SLC71A2 SLC8A1 SLC9A9 SLFN5 SLIRP SMARCD1 SMARCD3 SMCHD1 SNAP29 SNAPC3 SNN SNRK SNRNP70 SNRPB SNRPC SNRPN SNX13 SNX18 SNX29 SNX5 SNX9 SOAT1 SOCS3 SOD1 SOD2 SP110 SP140L SPAG9 SPECC1 SPG11 SPI1 SPN SPNS1 SPOCK2 SPRED1 SPTBN1 SPTLC2 SQOR SRBD1 SRGAP2 SRI SRSF7 SSBP4 SSNA1 ST3GAL5 ST6GAL1 STAB1 STAT1 STAT2 STIM2 STIP1 STK10 STK17A STK40 STX11 STXBP2 SULT1A1 SUN2 SVIL SVIP SWAP70 SYK SYNE1 SYNE2 SYNGR2 SYNRG SYTL1 TACC3 TADA3 TAF10 TAGAP TAGLN TALDO1 TAOK1 TAOK3 TAP1 TBC1D1 TBC1D10C TBC1D22A TBC1D9 TBCB TBCC TBCD TBXAS1 TC2N TCF7 TCF7L2 TCIRG1 TCOF1 TENT5A TERF1 TES TESC TET3 TFDP2 TFEC TFRC TGFBI THBS1 THEMIS2 THYN1 TIMP1 TIMP2 TKT TLE3 TLE4 TLE5 TLR2 TLR4 TM2D1 TM9SF4 TMA16 TMBIM4 TMC6 TMC8 TMEM106B TMEM107 TMEM120B TMEM123 TMEM127 TMEM134 TMEM141 TMEM154 TMEM170B TMEM176A TMEM176B TMEM205 TMEM91 TMEM9B TMOD3 TMPO TNFAIP3 TNFRSF14 TNFRSF1A TNFRSF1B TNFSF10 TNFSF13B TNIP2 TNRC6C TOM1 TPD52L2 TPM3 TPM4 TPMT TPPP3 TPR TRADD TRAF3IP3 TRANK1 TRAPPC10 TRAPPC4 TREM1 TRIB1 TRIM14 TRIM22 TRIM25 TRMT1 TRPC4AP TRPS1 TSEN34 TSPAN14 TSPAN32 TSPYL2 TSR2 TSTD1 TTC7A TTF1 TTYH3 TUBA1B TUBB TUT4 TUT7 TXK TXNIP TYMP TZMP1 U2AF1 UBAC1 UBALD2 UBASH3B UBE2D1 UBE2J1 UBE2L6 UBE2W UBLCP1 UBR4 UBXN11 UCHL3 UHMK1 ULK2 UNC119 UNC93B1 URI1 USP25 USP4 UTRN VAMP5 VASP VAV1 VCAN VCP VIM VMA22 VMP1 VNN2 VPS29 VPS35 VPS53 WARS1 WASF2 WASHC3 WASHC4 WDFY2 WDFY3 WDR1 WDR11 WDR74 WSB1 XAF1 XIAP YBX1 YBX3 YIF1A YIPF4 YPEL2 YWHAH ZAP70 ZBED11 ZBTB20 ZBTB38 ZBTB4 ZBTB7A ZC3H18 ZCCHC2 ZDHHC1 ZDHHC18 ZDHHC20 ZDHHC7 ZFAND5 ZFP36 ZFP36L1 ZFYVE16 ZMYM2 ZNF207 ZNF217 ZNF267 ZNF385A ZNF394 ZNF467 ZNF518A ZNF593 ZNF622 ZNF703 ZNF706 ZNF830 ZNFX1 ZNHIT3 ZSWIM6
